Paper: PMC3628792
Gene lists read by software from the paper's tables and supplementary files (Rummagene). Names were converted to human gene symbols, whatever the organism studied; row order is not kept.

Column: pone.0060492.s004.docx-0-Gene_Symbol
Caption: TeqMan probe-based assays used in quantitative RT-PCR validation. (DOCX)  Click here for additional data file
Genes (16): EGR1, CXCL12, PPARG, NKX2-5, PF4, CCL20, CCL11, CCL2, GATA2, NFE2L2, CX3CL1, NFATC4, SREBF1, RXRA, MYCN, CCL7
